Paper: PMC13542510
Gene lists read by software from the paper's tables and supplementary files (Rummagene). Names were converted to human gene symbols, whatever the organism studied; row order is not kept.

Column: v1.xml-Table_4-Marker
Genes (5): SNAP25, L1CAM, NCAM1, GFAP, TMEM119
